Gene lists read by software from the paper's tables and supplementary files (Rummagene). Names were converted to human gene symbols, whatever the organism studied; row order is not kept.

Genes (18): ADM ANXA1 CAV2 CD24 CXCL5 EGLN3 IGFBP3 ITGA5 MATK NAMPT PRDX3 PTGS1 RAP1A REG1A SKAP2 SPP1 STS TNC
Column: 41419_2019_1622_MOESM6_ESM.xlsx-Sheet1-Proliferation
Caption: Subsequently, we analyzed the top most upregulated and downregulated genes (P < 0.05, FC log**2**)  Table S2

Genes (20): ADM ANXA1 CAV2 CD24 CXCL5 EGLN3 GAPDH IGFBP3 IL6 ITGA5 MATK NAMPT PRDX3 PTGS1 RAP1A REG1A SKAP2 SPP1 STS TNC
Column: 41419_2019_1622_MOESM7_ESM.docx-0-Primer
Caption: evaluated using the comparative CT method. Sequences of all primers are listed (Supplementary Table **3**)  Table S3

Paper: PMC6541606
